Paper: PMC6738113 (part 9 of 9)
Gene lists read by software from the paper's tables and supplementary files (Rummagene). Names were converted to human gene symbols, whatever the organism studied; row order is not kept.

Column: 41416_2019_477_MOESM10_ESM.xlsx-HKE-0-60-Symbol
Caption: peaked between 30 and 60 min following stimulation (Fig. 4a, b and Supplementary Table **8**)  Supplementary Table 8
Genes (1378): ZBTB45, DMTN, PNPT1, CYP51A1, CHCHD7, SLC35E4, GRN, CBARP, CBX4, TRAF4, GNG13, ZNF467, SIX3, TUBA4A, NHLRC3, MDC1, WIZ, SUV39H1, ZBED3, FOSL1, NHEJ1, TGFB1I1, RPUSD1, ABCA5, LRFN1, DCP2, BCKDK, FCF1, CCDC71, ZNHIT2, SIRPB1, APH1B, SNX16, DUS3L, HOXA3, EIF4G1, VWA5B2, TLE3, PPAN, KIF12, P4HA3, SEMA3E, SLC25A23, CLU, RBM46, RHOB, CIZ1, SRPRA, VEGFB, PRR12, GGA3, CFAP298, MOSPD3, SLFNL1, PCDHGA10, SMIM8, FOXM1, HOXA7, CRACR2B, TESK1, CC2D1A, TXK, MAT2B, CLPTM1, SH2D2A, TNS2, GATAD2A, CREBBP, TRAPPC2, ZNF573, SMIM1, ORAI1, C1GALT1C1, PRPF39, KCNQ4, FAM131C, FGFRL1, ZFPM1, TRPC1, NPW, UBALD2, MRPL4, YAE1, LHX2, PRKCG, SS18L2, GTPBP10, SLC5A3, RND1, CCDC124, PRR7, BCAR1, CCNG2, LTBP3, RPL9, PRIMPOL, HELB, LYPD3, MLST8, SANBR, KCTD13, SLC10A5, CSNK2B, PRSS8, ATXN2L, VAC14, KCTD7, DHFR2, NGFR, CEP44, E2F1, DDI2, REXO1, C11orf68, RPE, ZNF469, NR4A1, ZNF391, CTSD, CD226, COX6C, VAMP4, FEZF1, MUC16, TMSB15A, RIT1, H1-4, BET1, MT-CYB, GPSM1, NDOR1, PEMT, SLC25A45, HMGA1, HIBCH, PRRT1, MICAL2, MTERF3, ZNF599, ADORA2A, TMEM126B, MT-ATP8, CENPH, TIMM44, PAQR4, ZNF816, SYN2, FRZB, AKT1S1, MT-CO1, ZNF319, NINJ1, MT-ND3, RERE, SAMD4B, LGI3, NPIPA8, ZNF749, SP2, MAN2B1, PLK2, CLK1, MRPL53, MSH4, PER1, HHLA1, COA6, ARC, NBEAL2, NCOA6, PHF21A, SHB, XPA, ZNF628, RAD52, CCDC127, NCK2, TAF3, COL18A1, TPP1, EGR2, GTF2H2, ADAT3, MPV17L2, FAM241A, TMUB1, IMPDH1, RAC2, MTSS2, EGR3, CDK16, CEP162, KIF17, FARSA, NAA60, TMEM236, NOPCHAP1, MTERF2, WDR5B, GFY, MSANTD4, PCSK4, PORCN, WNT7B, RRM2B, DYNC2H1, TRIM52, SKIDA1, SLC30A3, MINK1, CYB5R3, ZMAT5, ZNF383, CD7, APAF1, ENTREP3, HECTD3, GAS2L1, GYS1, GRIN1, RALGDS, RTN4IP1, RAVER1, ZNF598, LENG8, SLX1A, PDE4C, SCAF4, ZFP36L2, TP53I11, FBRSL1, FOXL2NB, HYLS1, ZC3H3, ATP5PO, MYD88, SCMH1, NPIPB5, LMNTD2, SNX10, WFS1, ALG10B, CTXN1, GCNA, FAM222B, RARA, CCDC66, NPIPB11, YIF1A, ARHGDIB, BAG6, RSRP1, FBXL2, ZNF860, CFAP69, PRR14, AKIRIN2, PDLIM1, IDH3G, ADM2, TRPV1, PFN1, RIDA, EDC4, KCNC3, SLC25A30, TMEM186, ATF6B, F8A1, NICOL1, APOBEC3A, CKLF, RBBP8NL, COL1A1, RAD23A, TMT1B, MEF2D, DEPDC4, MAPK1IP1L, TLE2, DCAF4L1, SDC3, HMGN5, PVR, SH3BGR, LAMTOR5, SRRM2, CCDC120, SHISA4, PPP1R13L, ZNF653, ZNF397, MIEN1, PAX2, SLC7A5, TDP2, FXYD5, UBAP2, RPS15, ARHGEF10, MLLT1, H2BC11, UBAP2L, GLS, KRTAP2-3, U2AF1L4, POU2F2, SEZ6L2, ITGAE, RHBDF2, SPOPL, SGO2, RDH14, PPP1R3B, MT-ND1, SELENON, DCPH1, KCND1, PRCC, H2BC17, MFSD8, NMNAT1, POLR2A, RASGEF1C, SRF, B4GALNT1, LGALS3BP, BANF1, CASKIN1, TBC1D32, ATP23, RPL34, SLC45A1, PIP5K1C, MAGED1, TASP1, FAM117A, FLNC, VPS37B, GPSM3, SMCO2, DDX28, NSMF, NAPEPLD, SLC29A4, ZNF189, ZNF620, SLC7A8, FLNA, DMAC2L, ZBTB2, CHPT1, ETV4, BCL9, ANKRD49, CETN3, ZNF548, NDUFA1, FIBCD1, ARMC5, MED19, KLK10, FAM222A, PRSS22, LCN2, FOSB, NAPRT, CHPF, C19orf47, PPP1CB, MYBL2, INCA1, EDEM1, RSPO1, SULT1B1, TGFB1, MFAP3, CDC42EP1, ZSWIM1, SERPING1, JUND, POMGNT2, CD55, ZNF616, CCN1, UBE3D, ZNF768, SERINC2, ZNF780B, MT-CO3, APPBP2, SMPD4, ZNF566, CLIP3, ZFP14, NFATC1, HTR6, SNRPA, SHISA5, C2orf76, PHRF1, TUBB2A, EIF4EBP1, PAF1, SCYL1, LSM5, S100A2, CNEP1R1, MRPL46, EPN1, FAM110A, FSIP2, SLC9A4, ZNF385A, MAPK8IP3, UBC, UBALD1, HCFC1, GPC1, CARM1, TNFSF12, OCEL1, GASK1A, LSM11, JMJD7, CCDC28A, GPR179, C11orf24, CRAT, HGS, DYNLRB1, ZFAND2A, TCEANC, COX7C, TSPAN18, IGF2, CACNA1H, RIN1, NAGPA, UBE2S, ZFP37, APC2, MED15, C18orf54, RANBP17, MRTFA, KATNB1, PURA, GLIS2, DNAJC4, NPRL3, ST6GALNAC4, EPN3, HEMK2, PROSER1, USPL1, TRAF7, NXPH4, DAG1, NHLRC2, SAMD14, ZNF770, THAP9, CIC, FBXL19, ZNF687, PIAS4, CLCF1, RTL8C, GRINA, LYSMD1, RTL8A, OLFM2, PQBP1, IRX4, MYH14, TOB1, ZNF593, FBXO46, ACTMAP, MT-ND4, GIN1, RNF166, GNG7, B3GALNT1, PRMT2IP, ASIC3, EIF4A1, PLEKHB1, CNGA1, TRHDE, CYP2S1, ZDHHC8, SH2D3A, RAB3A, KBTBD7, EEFSEC, TMEM59L, KLF10, SUSD2, IFITM3, BRD4, EMC2, MT-ND6, LY6E, MUC1, RPL39, LARGE2, MAP1S, TTLL12, TMEM267, MIB2, WDR72, NHSL1, TPRG1, COL6A1, RSPRY1, NKD2, TNRC18, YY2, EED, SLC25A22, MDK, ADM, FBXO30, CASD1, MGAT5B, ALKBH8, KBTBD3, ATG4C, PLBD2, NSMCE2, CCDC86, ZMIZ1, FLYWCH1, UNC5B, SLC60A2, TNS4, ELFN1, KANTR, COX7B, ZNF213, HBEGF, FASTKD2, LINS1, PPM1K, HIVEP3, SRCAP, ARHGAP1, SF3A1, APOL3, DNAL1, PDE4A, TENT5A, RBM12B, PRR36, MMP24OS, NPHP3, OR51B5, SPTSSA, MAGOHB, MNT, GCA, PPP2R3B, FGGY, BAG3, ARAF, NIPSNAP3A, UPK1A, CRTC1, RAB1B, SCAF1, H2AX, AVEN, ZNF84, MAP4, PLPPR2, ENO1, SNAPC4, MTBP, NUP43, CCDC159, SF1, SEPSECS, RNPS1, OTUB1, SETD1B, RELA, TMEM51, GEMIN2, SNAPC1, NHSL3, B3GNT7, BOP1, CLEC11A, TEDC2, IFI27L2, OBI1, HMOX1, BTBD8, ZNF865, SAP130, POM121, DNAAF3, RWDD3, ZNF777, ZNF525, ZNF580, SLC44A5, DPM2, SLC67A2, R3HCC1L, PPP6R1, PDK2, KCNJ15, PLK1, LIAS, SLC19A1, CHERP, MIDEAS, RAB7A, SOCS1, SSBP3, INPP5J, TNFRSF12A, CD276, ZNF227, TRIM23, RBM15B, NKAIN1, ATXN7L2, ATP13A1, SMN2, FLYWCH2, PPARD, KRTAP4-12, SGK1, DUSP2, TUBA1B, KLK1, ZNF248, GIT1, SCOC, TSTD1, NAIP, ARL6, APLP1, KLC2, SELENOM, AMOTL2, BCAM, MSX1, TRAPPC5, EGR1, MSX2, ERH, INSIG2, CYSRT1, MCAM, EHD2, FOS, SPRED3, C5orf34, RAB11B, RTBDN, RNF208, PLXNB2, TNPO1, WASF1, RHOF, RPRD2, PIGT, CEP43, MRPL33, GRID1, UBL5, BRF2, ARL14EPL, ZNF182, GLMN, ALPG, NOC3L, UBE2B, CLHC1, CCDC146, GAR1, PTPN23, ABHD11, MDFI, ZNF396, CDK5R2, CABP1, MRPL37, UBTD1, ATN1, ZNF362, RECK, ZBTB7A, VAMP2, XRCC1, MZT1, HSF1, DENND2B, TMEM201, PKMYT1, BET1L, SACK1H, ANKRD37, ACTB, RAI1, MROH6, CDK2AP2, DEPP1, RNF126, DLGAP4, ATP5MK, POLR2J3, TCF7L1, GSKIP, ZFP36L1, ZC3H12A, CCNK, ARHGAP33, ZNF417, DMAC2, ZNF296, SLC1A2, NKIRAS2, GXYLT1, FGF5, POM121C, LRRN2, IKZF4, PPP1R3E, CRTC2, FSD1L, JUN, IER3, CSTB, LIAT1, MAP7D1, RTN4RL2, RBPMS2, COL27A1, ZYX, SP110, VPS26A, CCN2, IGSF9B, HIKESHI, ECHDC1, TAS2R4, FNDC10, KDELR1, RIN3, EDRF1, SMIM10L2B, ABCA2, ARID5A, NAT16, GLIS1, CBFA2T3, LYG1, FPGT, GNG5, ZNF441, ZNF765, TATDN1, FGF18, ITPK1, GATA2, RPL36A, LGALS9, MT-ND2, SH3BGRL3, RBM38, IQSEC1, MT-ATP6, FAM47E, FOXH1, PLP2, LHX5, YBX3, TCF7, FBLN5, S100A11, GDF15, CAMSAP3, RAB3IL1, ZNF302, RMDN1, ZNF283, DCUN1D4, BRD2, SAMD1, SMTN, FBXO42, ZNF12, NELFA, S100A13, FASN, BRSK2, SHISA9, FAM161A, MT1X, TFG, DIPK2A, MGRN1, PRRC2A, COL6A2, PLEC, TOX2, MEN1, CLEC18A, RTN4RL1, TAS2R3, CSNK1G2, TMEM11, SORBS3, AMY2B, UBE2K, CAPZA2, KMT2D, NOS3, TAPBP, KLF2, LINGO1, THAP6, EEF1A2, FGF19, TMEM115, KLF11, PRKAA2, TEFM, PAK4, VBP1, FTH1, TROAP, TCF7L2, SNRPD2, DUSP8, MT-CO2, RNF113A, TMEM60, HMG20B, CLK4, LSMEM1, DYRK1B, ZNF711, SPRED2, MRPL12, PPRC1, RTN4R, C21orf91, KDM6B, ZBTB37, AP5M1, TMX3, UQCRQ, PLEKHN1, BICRA, RHBDD2, ID3, WWOX, KLHL27, WBP1, SACM1L, ATF3, CEBPD, ZBED8, ANKDD1A, GBF1, ABCB6, GAA, CDKN2A, CCDC102A, CAMK2N1, RRBP1, CHAC1, ALG10, SYVN1, TIMM10B, COX7A2, TP73, RPS3A, TONSL, KHSRP, TENT5C, PCDH1, KATNBL1, LRRC24, SMARCC2, WDCP, VWA7, ABL1, ARHGDIA, ZNF30, CLPP, CLEC18B, LEPR, FRAT2, ZNF112, AKAP7, TFR2, CSRNP1, GSK3A, NOL12, SRP14, CCDC154, ZNF519, DMBX1, RDH16, NOC4L, PML, CRIP1, NBEAL1, TMEM177, TECR, TOMM7, ELF5, WDR62, SF3B4, SRRM1, MON1A, RAB5C, BBLN, SLC7A11, NRGN, TMEM63B, DEDD2, MLH3, ZNF594, MUC12, SRRT, DENND1A, LRIG2, PTCH2, SLX4, CHAMP1, ZMIZ2, C1orf50, EFNA2, JMJD8, DDIT4L, CAPN5, TCF3, RNF44, POMP, PARPBP, EP400, PTBP1, IFITM2, ALOXE3, ADGRV1, DDIT4, ZGLP1, BNIPL, WBP2, IDUA, SLC2A4RG, SIGMAR1, ZNF250, ADGRL1, ZNF780A, DNAJC30, ATF4, TMA7, S1PR5, DUSP7, RBIS, PITPNM1, RUNX3, NCOR2, DUSP1, TMEM45A, PIGF, FBXL16, GPN3, FOXP4, CLDN3, BBS12, LRFN3, DEPDC1, CEP131, FMO4, SCN3B, HOXC9, ADPRHL1, NR4A2, CMIP, PRRT2, TMEM161B, TLX3, EIF5AL1, TULP3, NTSR1, FOXJ2, CORIN, AVIL, ZFYVE16, RPS26, INTS1, CITED4, SHANK1, KIN, HCN4, ACTG1, ZNF273, MIDN, ATP10D, EHD1, CKMT1B, LTBR, RPS10, H1-0, NADK2, CASKIN2, IMPG2, HSPG2, CABIN1, PCMTD2, CYP39A1, MAP3K11, CMC1, KCNF1, KLHL28, LDAF1, TAX1BP3, JUP, SBK1, PANK2, ATAD5, NR4A3, CNFN, PCGF2, METTL4, SETD1A, OTX1, RNF146, ZNF408, CEPT1, SMN1, EFNB1, NAPSA, C18orf32, BBS10, ZNF322, DDA1, MDH2, MSANTD1, SH3BP1, WHRN, LIG4, RPL31, TUBB2B, MATR3, GORASP2, TUBA1C, RNASEK, ABHD3, LMF2, BSG, ARL2, CATSPERB, DLX2, HNRNPUL1, PEX11A, SLC38A3, MBD6, MMP25, GNRH1, ZNF138, ADGRB2, REEP6, JUNB, ADAMTS4, ZBTB44, CDK18, SPATA2, COASY, MRPS2, ZNF414, CCDC62, ITGB4, EMX1, IQCN, BBS1, MED7, BEGAIN, RNF223, ACVR1C, PEDS1, CAPN15, DLX4, ARHGAP17, TUBD1, PLEKHG2, NFKBIA, ZFP30, BTBD2, SPINT1, TMEM256, ULBP2, SOX8, LRRK1, YIPF4, ZNF384, DXO, KLK8, ROBO3, DDX60, RNASEH1, LRCH4, ABCD1, MISFA, TTLL1, ZMYM1, IER2, SLC8A2, BCL9L, NUP214, FOXD4L1, ZC3HAV1L, ZNF180, HOXC6, SAXO5, SNAI1, KRABD4, GRIN2D, SLC39A4, BCL3, ROGDI, RPS6KA5, CMAS, FNTA, CCM2L, ABCB10, PROSER3, TUBB4A, CLCNKB, DPP7, EXTL2, GSTA4, CCNL1, SLX1B, ZDHHC21, LSR, SHKBP1, FCHO1, MMEL1, WNK2, G6PC3, MED25, HSPB1, HID1, DPP9, DNAJC19, CST3, GPR35, TRIM62, AVPI1, ZNF579, MAP2K3, SIRAL1, CPLANE2, GOLT1B, CTF1, ERF, NSMCE1, BIVM, RGS5, RPS12, MIF, GRPEL2, IMPA1, TMC8, ZNF789, MAP3K8, PPP1R15A, BEAN1, ZFC3H1, UBA7, CNKSR1, CSPG5, PRDM16, FOXRED2, TTC34, PANX2, TAF6, C9orf72, SGTA, ODR4, RAC3, CEP170B, CBX3, EEF1AKMT2, TRABD, HSD11B1L, INPP5E, PPP1R3F, AHDC1, FA2H, ZNF17, DTX2, RGMA, CSAG1, ZNF234, AGPAT1, MKI67, ATP5F1E, TRIM13, NUMBL, IFT80, IRS2, HOXB5, ZFP36, ANKHD1, HSD11B2, ZBTB17, SH3GL1, TFAP2A, LAMA5, DOT1L, ZC3H4, MYADM, SMDT1, IL10RA, CNOT3, GADD45B, MED16, ABTB2, C6orf163, NECTIN2, EID2, WBP11, PNPLA2, ADRM1, PHKG1, INCENP, C12orf60, WDR89, PLAG1, CHPF2, NFKBIZ, PGM2L1, MUC3A, NDUFAF1, MT-ND5, CAMTA2, KITLG, STRN4, ACTN1, PPDPF, FRAT1, GUCY1A2, PDZD7, PSMF1, SBNO2, NPIPB3, MSI1, C6orf136, MYBBP1A, PTAR1, RUBCNL, TAS2R5, HCFC1R1, UNC5A, FSCN1, CRBN, SYNPO, PACS1, GGPS1, IGIP, ZNF14, ZMYM6, GRAMD1A, SYNGR3, MUC20, TIMM8A, SLC35F5, SCNN1D, HECTD2, MEX3B, AP2A1, BAHCC1, BHLHA15, GMIP, MFSD11, PTPN18, NDUFV2, PILRB, RPL28, EPHA2, SPDYA, PIM3, DBN1, LYSMD3, GPR3, RIOX1, MLF2, PDLIM7, FBLN7, SIRAL2, C6orf132, CEACAM1, MBOAT7, ACD, LTN1, MT2A, ATM, SIX5, ARRDC3, MTA1, SIPA1L3, NHERF1, HSD3B7, HOXB9, LIPE, LIMS2, KRTAP2-1, NACC1, ACTN4, NR1D1, NOTCH1, DBNDD1, SYT5, SF3A2, MAMLD1, C1orf35, TMEM52, PXN, H4C15, PCMTD1, SRP9, PDIK1L, CRLF1, RPS29, TRIM8, TSKU, YDJC, ANKRD11, MN1, MOSMO, OLFML2B, SOCS3, ASAP1, TP53INP2, GARIN5A, PARP15, TSPYL2, CYB561D1, QRICH1, NFIC, KRTAP2-2, SMPDL3B, RNF26, AK8, SESN2, CCDC97, SULT1A2, TTYH3, ZFPL1, DVL3, NFIX, EMC6, CEP295, FANCL, PBK, CNN2, TICAM1, TRMT13, NPIPB4, PHLDA2, VSIR, PGAP1, POLR2J2, INSL3, TTC14

Column: 41416_2019_477_MOESM10_ESM.xlsx-HKE-0-90-ID
Caption: peaked between 30 and 60 min following stimulation (Fig. 4a, b and Supplementary Table **8**)  Supplementary Table 8
Genes (278): SIAH2, ILDR1, PDLIM2, ZNF551, HMOX1, LRRC69, IGIP, KLF11, KRTAP2-1, PTGER2, TAS2R4, PER1, MAP3K1, HOXA13, ZNF16, GOLPH3L, MIMS1, C19orf44, ZNF654, ADAMTS4, DKKL1, AK8, EGR1, TNFRSF12A, CEBPA, EGR3, SOCS1, HSPH1, C18orf54, RNASEK, TOE1, ZNF594, SNX10, ZNF397, TRAPPC5, PDK1, TRMT6, EDEM1, TAS2R3, ZNF248, GPR157, MYZAP, NAPEPLD, RRS1, CCN2, TRIM46, GADD45B, DEPP1, RAET1G, CHAC1, ARK2C, NFKBIA, FKBPL, DDIT4, SERPINB8, CEP162, LTV1, HYCC2, GPR3, CALHM5, ZNF112, RHOB, TRIM6, LOC389831, B3GALT4, PURA, MSANTD1, CEP44, ZFP69B, GCNA, CD22, TMEM236, NUDT17, LYPD3, ZC3HAV1L, SLC20A1, BHLHE40, MAB21L3, NR4A1, CLEC18B, ZNF616, SNORC, DUSP10, DUSP8, DNASE1, NPHP3, FAIM, EPHB3, ZMYND15, FRAT1, JUN, TCAF2, KLHL28, ANGPTL4, RNF25, FBLN7, STC2, RFXAP, KRTAP4-12, ADM, DIPK2A, LANCL2, MDFI, MYLIP, FOSB, ZNF525, PEX11A, SNAI1, APAF1, ZSWIM3, RASSF6, EDN1, AVEN, HSPA1B, GPR35, ZBED8, SIRAL2, SAMD5, CENPP, CRY2, EGLN2, HOXC4, MON1A, IQCC, ANKRD37, DACT3, ZFP14, PPP1R3B, INSIG2, LMTK1, GSTA4, LSM11, ZNF234, CCN1, EGR2, RNF112, SLC5A1, CITED4, PDGFA, GIN1, CHN1, HIC2, FLAD1, SNX16, OXCT2, NPAS1, HOXA6, FOS, SLC25A44, DDX19A, ARHGAP30, ZNF225, GID4, AEN, PPP1R3E, ABHD11, SERF1A, TMEM86A, RDH16, LBHD1, EIF4A1, PEX12, ELF3, RLF, PPRC1, RPS6KL1, CLCF1, KLRD1, BNIPL, TLR1, ZFPL1, ARRDC4, ZNF628, ZNHIT2, HOXA5, MRPL53, ZMYND10, KCNJ15, MUC13, FHDC1, HRH1, PANK1, ZNF585A, RNASEH1, NFIL3, DLX2, ZNF114, ZNF780A, ZNF607, SP2, TAS2R5, FICD, POFUT4, ZC3H12A, REP15, SPATA2, PFKFB4, FAM78B, SMIM12, ATOH8, C8orf58, GKAP1, BCL2L15, LHX6, EFNA4, SAXO3, DDX28, PRKAA2, ZNF77, MPV17L2, KCTD14, GNGT1, TMCC1, GLRX, SLC2A3, ENC1, AUNIP, ZBTB2, BBS12, KCNJ12, INTS13, GPR87, THAP6, HILPDA, RAD52, TTC39B, ARL6, ERRFI1, ZNF780B, JMJD6, TUBB2A, ARHGEF10, RSBN1, ARRDC3, PTCH1, HLF, KLF10, DYRK1B, CCDC71, CABP1, TF, RSRP1, GLIS1, CCNL1, SCX, MEX3B, BCL11A, ZNF169, UPK1A, HSPA1A, ZNF84, EGLN3, ZFP36L2, SPOCK2, KLF2, BATF3, CXCR4, FOSL2, ZNF775, DUSP2, NFKBIZ, WNT16, CYP27A1, DDIT4L, SRSF2, MFSD2A, ZKSCAN3, DCP2, FBXO10, CASS4, CHAMP1, HSPA8, ABCB6, BHLHA15, FOSL1, FAM222A, SLFNL1, GPSM3

Column: 41416_2019_477_MOESM10_ESM.xlsx-HKE-0-90-Symbol
Caption: peaked between 30 and 60 min following stimulation (Fig. 4a, b and Supplementary Table **8**)  Supplementary Table 8
Genes (282): EIF4A1, ZNF525, ZNF16, C19orf44, ZMYND10, MEX3B, KLRD1, BNIPL, AEN, MYLIP, KCNJ15, MUC13, HIC2, CALHM5, ZNF585A, DIPK2A, ZNF628, TF, CEP44, ZNF780B, SNX16, BATF3, FLAD1, ENC1, ARL6, MFSD2A, HILPDA, SERF1A, CHAMP1, ERRFI1, KLF2, BHLHA15, HOXA6, KRTAP2-1, THAP6, CASS4, SRSF2, CCN2, RASSF6, SCX, SMIM12, GPR35, MAP3K1, TRIM6, SLFNL1, RRS1, SERPINB8, ZNF77, ANGPTL4, ZNF616, PDK1, GSTA4, HMOX1, RLF, ABCB6, FAIM, FBLN7, ZNF248, C8orf58, ZMYND15, ZFP69B, TOE1, ENO1, FBXO10, MT-ND2, REP15, LANCL2, ZNF397, CLCF1, ZNF775, POFUT4, SLC20A1, GID4, KRTAP4-12, TMEM236, ZFP14, FOSB, APAF1, DNASE1, MDFI, NFIL3, CEP162, GPSM3, DACT3, RAET1G, ZNF780A, DDX28, FOSL2, UPK1A, ILDR1, PANK1, FHDC1, STC2, KCNJ12, OXCT2, FOSL1, HOXA13, HLF, ZNF594, GPR87, DLX2, CCNL1, AUNIP, BBS12, RNASEH1, PRKAA2, HRH1, TMCC1, TRAPPC5, GLIS1, PEX11A, FAM222A, GLRX, ZBTB2, MIMS1, DEPP1, MPV17L2, HOXC4, CABP1, RSRP1, LTV1, RAD52, SNX10, FRAT1, EDEM1, SLC5A1, GIN1, NPAS1, RHOB, DYRK1B, PFKFB4, ZBED8, JMJD6, CEBPA, ADAMTS4, FOS, C18orf54, ARK2C, GADD45B, ATOH8, NUDT17, CRY2, PTGER2, PPRC1, BCL2L15, CCDC71, ZNF114, FICD, MAB21L3, PURA, PPP1R3B, BCL11A, DCP2, MSANTD1, CLEC18B, GOLPH3L, PER1, TRMT6, SPATA2, RSBN1, AK8, ARRDC3, GCNA, SLC2A3, SOCS1, WNT16, MT-CYB, ZC3HAV1L, RNASEK, HSPA1B, DDIT4L, CCN1, CENPP, ZNF84, NFKBIA, EGR2, SNAI1, LMTK1, INSIG2, TLR1, FAM78B, SIAH2, DKKL1, ZNF112, TMEM86A, ELF3, ZNF551, DUSP2, TAS2R4, ZNF169, NPHP3, CHAC1, PTCH1, HSPA8, LHX6, ZFP36L2, PDGFA, TCAF2, EDN1, ZNF654, CITED4, DDIT4, HSPA1A, KLF11, ZKSCAN3, TRIM46, ZNF234, EFNA4, RFXAP, LYPD3, EGR1, INTS13, EGLN2, LBHD1, CD22, TAS2R5, RNF25, SAMD5, GKAP1, KCTD14, TUBB2A, IQCC, RPS6KL1, RDH16, ARHGAP30, PDLIM2, MYZAP, DUSP8, NAPEPLD, MRPL53, TAS2R3, LSM11, ANKRD37, PPP1R3E, GNGT1, ZNHIT2, SP2, JUN, KLHL28, NFKBIZ, PEX12, SIRAL2, ZFPL1, CXCR4, CYP27A1, DUSP10, ABHD11, ZNF607, SNORC, TTC39B, MT-ND1, KLF10, ZSWIM3, SPOCK2, OR51B5, BHLHE40, GPR3, ADM, DDX19A, GPR157, HOXA5, EGLN3, B3GALT4, MON1A, ARHGEF10, ZNF225, EPHB3, SLC25A44, HYCC2, EGR3, TNFRSF12A, AVEN, HSPH1, NR4A1, RNF112, FKBPL, IGIP, CHN1, LRRC69, ZC3H12A, ARRDC4, SAXO3

Column: 41416_2019_477_MOESM10_ESM.xlsx-HKE-0-120-ID
Caption: peaked between 30 and 60 min following stimulation (Fig. 4a, b and Supplementary Table **8**)  Supplementary Table 8
Genes (168): SLC2A3, KLF14, MSANTD1, TAS2R3, FHDC1, PTCH1, MIMS1, QRICH2, ARTN, PHEX, PDK1, CA8, H4C15, PFKFB4, C19orf44, KRCC1, HSF2, EGR2, MYOM1, RRS1, LOC389831, HOXA13, ZNHIT2, AUNIP, TIGAR, CXCR4, ADORA2A, MFSD2A, APAF1, ATOH8, TAS2R4, HLF, TCN1, SLC22A13, POFUT4, ZNF860, STC2, PLIN1, THAP10, SLC20A1, SMPD2, ZNF654, HOXA5, CYP24A1, ZNF567, SERTAD1, KCNJ12, CRY1, OXCT2, TXK, YEATS2, RAB20, CCDC110, YOD1, LRMDA, ZNF585A, CRY2, HSPA8, EPM2A, DNASE1, RARA, H3C10, NUTM2E, SH3PXD2A, RLF, OASL, ENTPD7, CEL, KCTD11, ZFP69B, KCNJ1, RECK, SLC7A9, ZC3HAV1L, DHRS13, GPR146, ARRDC4, ZNF77, SMIM10L2B, ELF3, CSRNP1, GCNA, ERRFI1, TCEANC, TMEM236, ILDR1, TMCC1, DDX28, POLN, PER1, KLRD1, BCL2L15, ANXA8L1, DLX2, ZNF608, TNFRSF12A, LTV1, PANK1, FICD, FAM222A, SOWAHA, SPDYA, RPS6KL1, HSPBAP1, LBHD1, EGR3, SYDE1, GDPGP1, C8orf58, BIRC3, MAGI2, RFX1, MOB3A, EPHB3, TRIM46, HSPA1A, WNK4, DISP1, RBBP8NL, HSPA1B, SLFNL1, RSBN1, ANGPTL4, CLIC2, DDX20, OXSM, SAMD5, DIPK2A, ABCB6, SGK1, TCAF2, INTS13, DRP2, CHD9NB, HILPDA, GRHL1, BCL11A, BNIPL, ZNF248, CLEC18C, CLEC18A, ANKRD37, TAS2R5, FOSL2, RAD52, CFAP96, CLIP3, DOK3, SPOCK2, CITED2, ARID5B, ZNF525, GPR3, PPP1R3B, COQ10B, ZFHX2, CLEC18B, DNAJB4, INSIG2, HOMER2, LHFPL5, PCP2, SYNPO2, PER2, PLD6, CHAC1, SLC15A2, FBLN7

Column: 41416_2019_477_MOESM10_ESM.xlsx-HKE-0-120-Symbol
Caption: peaked between 30 and 60 min following stimulation (Fig. 4a, b and Supplementary Table **8**)  Supplementary Table 8
Genes (168): ZFP69B, SLC2A3, OXCT2, ZNF585A, HSPA1A, QRICH2, ZNF77, EPHB3, RSBN1, COQ10B, CFAP96, ZNF567, EPM2A, SLC15A2, MYOM1, ARID5B, RBBP8NL, KCTD11, SLC7A9, MOB3A, THAP10, TAS2R5, PER2, HSPA1B, FOSL2, CLEC18B, KLF14, ADORA2A, PLIN1, CA8, FHDC1, BCL2L15, AUNIP, ARRDC4, CEL, SERTAD1, PDK1, CYP24A1, SLC22A13, GCNA, KLRD1, DOK3, SAMD5, RFX1, ELF3, OASL, DISP1, OXSM, PER1, DHRS13, ZNF608, ERRFI1, MSANTD1, ATOH8, DDX20, HSPBAP1, RAB20, SYDE1, APAF1, GPR3, FAM222A, DIPK2A, YOD1, HILPDA, EGR3, PCP2, RAD52, DDX28, ANGPTL4, DRP2, ZNF248, ENO1, TAS2R3, TNFRSF12A, MAGI2, HSF2, SLC20A1, FBLN7, YEATS2, H4C15, ZC3HAV1L, TMEM236, SPDYA, SPOCK2, LRMDA, DNAJB4, RARA, SGK1, TIGAR, ZNF654, HLF, PLD6, C19orf44, TCAF2, CLEC18A, LHFPL5, PTCH1, SMIM10L2B, TXK, ABCB6, RECK, GRHL1, GPR146, FICD, LBHD1, HSPA8, C8orf58, RRS1, CLIC2, RPS6KL1, POFUT4, RLF, CITED2, HOXA5, CXCR4, CSRNP1, TCN1, KCNJ1, INSIG2, CLEC18C, KRCC1, BNIPL, ZNF860, ARTN, BCL11A, ANXA8L1, SH3PXD2A, DNASE1, HOXA13, MFSD2A, LTV1, H3C10, MT-ATP8, CRY1, PPP1R3B, TRIM46, TAS2R4, SYNPO2, TCEANC, KCNJ12, CLIP3, CHAC1, INTS13, SOWAHA, SLFNL1, SMPD2, CCDC110, MIMS1, TMCC1, ILDR1, EGR2, CRY2, WNK4, PANK1, DLX2, ZNF525, ZNHIT2, PFKFB4, NUTM2E, ENTPD7, ANKRD37, PHEX, STC2, POLN, BIRC3, ZFHX2, GDPGP1, HOMER2
